Gene lists read by software from the paper's tables and supplementary files (Rummagene). Names were converted to human gene symbols, whatever the organism studied; row order is not kept.

Genes (183): CD8B, TINAGL1, PSMD4, DPP4, PPP1R2, GZMH, BACH2, PTGS1, DTNBP1, GGT1, EMP1, TBCC, MS4A10, CD22, PRR5, SLC24A3, EGFL6, ABCB4, XCL2, CPA3, ITGAM, APOD, PTGDS, NKG7, GLDC, PRF1, MSR1, CD84, SLC15A2, PNOC, CCR9, NCR1, CMA1, GZMB, DNAJB1, MAOB, CSF2, CLEC5A, LTA, CELA2A, PF4, ADARB1, SCN3A, CD70, KLRF1, MRC2, SYNGR3, ANOS1, LRP8, CCL4, GNLY, CAMLG, IGFBP5, BLK, COL8A2, CD33, PRG2, ZNF205, QRSL1, DUSP5, KIT, MPO, TSC22D3, ADCYAP1, MEF2C, LRRN3, BCAT1, ZNF528, APOL3, MS4A2, TMEM259, PRX, SF1, BST2, LEPROTL1, RBM33, LIME1, CTSK, GZMA, FN1, DUSP22, ZBTB16, CD68, ABT1, GM2A, PDLIM4, CYBB, CXCL5, HLA-DQA1, SRSF7, ATG7, LDB3, MARCO, ABCC4, APBA2, CD8A, TBXA2R, NR0B1, PCOLCE2, CDC5L, COLEC12, MLPH, SIGIRR, HPGD, TPSB2, SCG2, BCL11A, VWA5A, SULT1C2, SIGLEC6, FCRL2, MICAL3, THUMPD1, KLRK1, FLT3LG, GNG7, GADD45A, CTSW, PPM1H, CALB2, SLC18A2, ATP9A, TMC6, FGF18, RAI14, MS4A4A, CD163, ZEB1, CCL7, CD19, CHIT1, TNFRSF17, MAPRE3, HLA-DOB, FUT5, IL12RB2, KAT6A, ZBTB32, BLNK, BTG3, SFTPB, TCTN2, KIR2DL1, XCL1, CDKN2AIP, RUNX3, GZMM, NCAM1, HAUS3, OSBPL10, ZNF609, ZNF22, GATA2, ALDH1B1, COCH, MCM3AP, RORA, DOK5, GZMK, APBB2, ZNF747, TCL1A, CTSG, ZNF91, KLRB1, HBEGF, SLC16A7, CD72, FCGR3A, DGKI, SLC30A5, CEACAM8, KLRD1, GPC4, FZR1, CTLA4, HDC, TAL1, VAMP2, CD38, IFNG, BCL2, SPN
Column: 13045_2020_991_MOESM23_ESM.csv--Unnamed_1
Caption: miR-934 may be involved in the CRC immune microenvironment (Fig. 3a and Additional file **23**)  Additional file 23: Table S8. The top 191 miR-934-correlated genes in TCGA cohorts

Paper: PMC7678301
